Paper: PMC8359484
Source: Rummagene, which extracts columns of genes from supplementary tables. Genes are given as human symbols even where the study used another organism, and not in the table's order.

Column: NAN-47-585-s001.docx-1-Gene
Caption: cause. Genetic causes included pathogenic variants in one of the genes listed in Table **S1**  Supplementary Material  Click here for additional data file
Genes (127): ACTB, ACTG1, ADGRG1, AHI1, AKT1, AKT3, AMPD2, AP4M1, AP4S1, APC2, ARHGAP31, ARX, ASNS, ATP6V0A2, ATR, B3GALNT2, BICD2, C2CD3, CC2D2A, CCND2, CDK5, CDK5RAP2, CDK6, CENPE, CEP152, CEP55, CIT, CLP1, COL18A1, COL3A1, COL4A1, COL4A2, CRADD, CRPPA, CUL4B, DAG1, DCHS1, DCX, DDX3X, DOCK6, DYNC1H1, EML1, ERCC1, ERCC6, FH, FIG4, FKRP, FKTN, FOXG1, FOXP2, GMPPB, GPSM2, GRIN1, GRIN2B, HIC1, IBA57, IER3IP1, INTS8, KATNB1, KIF11, KIF5C, LAMA2, LAMB1, LAMC3, LARGE1, MBD5, MTOR, NDE1, NEDD4L, NHEJ1, NSDHL, OFD1, PAFAH1B1, PAX6, PEX1, PHGDH, PI4KA, PIGA, PIK3CA, PIK3R2, PLK4, PNKP, POMGNT1, POMK, POMT1, POMT2, PSAT1, PYCR2, QARS1, RAB18, RAB3GAP1, RAB3GAP2, RAC1, RELN, RTTN, RXYLT1, SHH, SIN3A, SIX3, SLC25A19, SNAP23, SNAP29, SON, SRD5A3, SRPX2, STAMBP, STIL, SUFU, TBC1D20, TBC1D24, TCTN1, TMEM216, TMX2, TUBA1A, TUBA8, TUBB, TUBB2A, TUBB2B, TUBB3, TUBG1, TUBGCP2, TUBGCP6, USP18, VLDLR, WDR62, YWHAE, ZEB2

Column: NAN-47-585-s001.docx-2-Gene
Caption: cause. Genetic causes included pathogenic variants in one of the genes listed in Table **S1**  Supplementary Material  Click here for additional data file
Genes (252): ACTA2, ACTB, ACTG1, ADA2, ADAR, ADGRG1, AFG2A, AHI1, AKT1, AKT3, AMPD2, AP1S2, AP4M1, AP4S1, APC2, ARFGEF2, ARHGAP31, ARID1B, ARNT2, ARX, ASNS, ASPM, ASXL1, ASXL3, ATAD3A, ATAD3B, ATP6V0A2, ATR, B3GALNT2, B3GNT2, B9D1, B9D2, BICD2, BRCA1, BRCA2, C2CD3, CASK, CC2D1A, CC2D2A, CCND2, CDK5, CDK5RAP2, CDK6, CDON, CENPE, CEP135, CEP152, CEP290, CEP55, CHD7, CHD8, CIT, CKAP2L, CLP1, CNTNAP2, COL18A1, COL3A1, COL4A1, COL4A2, CRADD, CRIPTO, CRPPA, CSF1R, CSPP1, CTC1, CUL4B, DAG1, DCHS1, DCLK2, DCX, DDX3X, DENND5A, DEPDC5, DHCR7, DISP1, DKC1, DOCK6, DYNC1H1, EIF2AK3, EIF2S3, EMG1, EML1, EMX2, EPG5, ERCC1, ERCC2, ERCC6, ERMARD, EXOSC3, EZH2, FAM20C, FAT4, FGF8, FH, FIG4, FKRP, FKTN, FLNA, FLVCR2, FMR1, FOXG1, FOXH1, FOXP2, GAS1, GLI2, GMPPB, GNAQ, GPC3, GPHN, GPSM2, GRIN1, GRIN2B, HEPACAM, HERC1, HIC1, HYLS1, IBA57, IER3IP1, INTS8, ISG15, ITPA, JAM3, KAT6A, KAT6B, KATNB1, KDM5C, KIF11, KIF2A, KIF5C, KIFBP, KNL1, L1CAM, LAMA1, LAMA2, LAMB1, LAMC3, LARGE1, LRP2, MBD5, MCPH1, MECP2, MED12, MED17, MFSD2A, MID1, MLYCD, MOCS1, MOCS2, MPDZ, MTOR, MYCN, MYH10, NBN, NDE1, NEDD4L, NHEJ1, NIPBL, NPRL2, NPRL3, NSDHL, OCLN, OFD1, PAFAH1B1, PAX6, PCDH12, PCNT, PEX1, PHGDH, PI4KA, PIGA, PIK3CA, PIK3R2, PLEKHG6, PLK4, PNKP, POLR3B, POMGNT1, POMGNT2, POMK, POMT1, POMT2, PRRX1, PSAT1, PTCH1, PTEN, PYCR2, RAB18, RAB3GAP1, RAB3GAP2, RAC1, RAI1, RBBP8, RELN, RNASEH2A, RNASEH2B, RNASEH2C, RNASET2, RTTN, RXYLT1, SAMHD1, SCN2A, SEPSECS, SF3B4, SHH, SIN3A, SIX3, SLC25A19, SLC9A6, SNAP23, SNAP29, SNAPC5, SON, SOX9, SRD5A3, SRPX2, STAMBP, STIL, STRADA, TBC1D20, TBC1D24, TCF4, TCTN1, TCTN2, TCTN3, TGIF1, TINF2, TMEM216, TMTC3, TMX2, TREX1, TSC1, TSC2, TSEN54, TUBA1A, TUBA8, TUBB, TUBB2A, TUBB2B, TUBB3, TUBG1, TUBGCP2, TUBGCP6, USP18, VLDLR, VPS13B, WDR62, WDR73, YWHAE, ZEB2, ZIC2, ZNF335, ZSWIM6

Column: NAN-47-585-s001.docx-3-Genes_for_which_histology_is_described_in_the_report
Caption: cause. Genetic causes included pathogenic variants in one of the genes listed in Table **S1**  Supplementary Material  Click here for additional data file
Genes (42): ACTB, ACTG1, ADGRG1, AKT3, ARX, ASNS, C2CD3, CEP55, CIT, COL3A1, COL4A1, CRADD, CRPPA, DCX, DYNC1H1, EPG5, FIG4, FKTN, IER3IP1, KIFBP, LARGE1, NDE1, NHEJ1, NSDHL, OCLN, PAFAH1B1, PHGDH, PI4KA, PIGA, PIK3CA, POMGNT1, POMK, POMT1, RTTN, TMX2, TUBA1A, TUBB2A, TUBB2B, TUBB3, USP18, WDR62, ZEB2

Column: NAN-47-585.nxml--Gene
Caption: Inclusion criteria were met for 8**1**  Results of the literature review with included studies and histological features per affected geneACTBACTG1AKT3ARXASNSB3GNT1/B4GAT1C2CD3CEP55CITCOL3A1COL4A1CRADDDCXDYNC1H1EPG5FIG4FKRPFKTNGPR56IER3IP1ISPDKBPLARGENDE1NHEJ1NSDHLOCLNPAFAH1B1PHGDHPIK3CAPI4KAPIGAPOMGNT1POMKPOMT1POMT2RTTNTMEM5TMX2TUBA1A25GW−35GW (6 cases)23GW−37GW (3 cases)TUBB2ATUBB2B35GW25GW−28 GW (3 cases)TUBB3USP18WDR62ZEB2
Genes (45): ACTB, ACTG1, ADGRG1, AKT3, ARX, ASNS, C2CD3, CEP55, CIT, COL3A1, COL4A1, CRADD, CRPPA, DCX, DYNC1H1, EPG5, FIG4, FKRP, FKTN, IER3IP1, KIFBP, LARGE1, NDE1, NHEJ1, NSDHL, OCLN, PAFAH1B1, PHGDH, PI4KA, PIGA, PIK3CA, POMGNT1, POMK, POMT1, POMT2, RTTN, RXYLT1, TMX2, TUBA1A, TUBB2A, TUBB2B, TUBB3, USP18, WDR62, ZEB2
